Paper: PMC7425987
Source: Rummagene, which extracts columns of genes from supplementary tables. Genes are given as human symbols even where the study used another organism, and not in the table's order.

Column: pbio.3000792.s013.xlsx-SNPs_and_period_modifiers-Unnamed_3; pbio.3000792.s013.xlsx-SNPs_and_period_modifiers-Unnamed_4
Caption: Tukey’s HSD; p < 0.001. Underlying data for this figure can be found in **S1 Data**  (XLSX)  Click here for additional data file
Genes (220): ABCC10, ABCC4, ACP7, ADAM11, ADCY1, ADCY2, ADGRL4, ADNP2, AGRN, ALOX12B, ANKRD33B, ANP32A, AP4S1, ARFGAP2, ASPA, BTG1, C12orf60, CACNA1C, CAMK2B, CAPN12, CAPN13, CAPN5, CASZ1, CCDC182, CCDC30, CCDC57, CCNA1, CCND3, CEP85, CES1, CHST12, CLEC18C, CLOCK, CNGB1, COG5, COL18A1, COL23A1, CREB5, CRELD2, CSF1R, CSGALNACT1, CWH43, CYB561D1, CYP27C1, D2HGDH, DAGLA, DAGLB, DAPK1, DDX20, DGKE, DNAAF1, DNAH14, DUSP29, ELFN2, ELP1, ERCC6L, FAIM, FCGBP, FCMR, FER, FFAR4, FGF3, FLT4, FRG2C, FSTL4, GALNT10, GDPD5, GFAP, GPC2, GPRC5B, GPSM1, GRAMD4, GRHPR, GSE1, HCN2, HLA-DRB5, HTR2A, HUNK, IDH1, IMMT, IQCE, IRX6, KCNIP1, KCNJ18, KCNN1, KCNQ2, KIAA0586, KIF1C, KIFC1, KLK3, KNDC1, KSR2, LACC1, LASP1, LIPC, LNX1, LRGUK, LRP1B, LRRC27, LRRC63, MAD1L1, MBP, MDFI, MESP2, MN1, MORN1, MPDZ, MROH7, MS4A10, MSH6, MSI2, MUC12, MYO9B, NCAM2, NCK2, NCOR2, NEK3, NEMF, NFAM1, NFATC2, NPTX1, NTM, NXN, OVOL1, P2RX5, PADI1, PADI6, PAM, PDE1C, PI3, POMZP3, PPM1H, PPP1R11, PRAMEF4, PRDM16, PRKCSH, PRMT8, PRP4K, PTK7, PTPRT, PTS, RAD51B, RAI1, RASGEF1A, RASGEF1C, RBFOX1, RBFOX3, RBM19, RBP1, RELB, RIBC2, RMI1, RNF212B, SART3, SAXO6, SCAPER, SCNN1A, SCUBE1, SDHAF3, SDK1, SENP2, SEPTIN3, SERTAD2, SIPA1L2, SIRAL2, SLC12A7, SLC29A4, SLC2A7, SLC8A2, SLCO2B1, SLIT1, SMIM14, SORT1, SSBP3, SSC4D, STARD9, STBD1, STK32B, SUCLA2, SUN1, SYCP1, TARDBP, TARS1, TBC1D22A, TCF20, TERT, TMEM259, TMIE, TMTC4, TOGARAM2, TOPAZ1, TP73, TPCN2, TRPV3, TSNARE1, TSPAN11, TSPAN8, TTC7A, TVP23A, UBAP2L, UBXN6, UGGT1, UGT2A1, UNC45B, VSTM2L, WDR64, WNT7B, XPO5, YBEY, ZC3H8, ZFYVE26, ZMAT3, ZNF276, ZNF443, ZNF532, ZNF578, ZNF701, ZNF83, ZNF91, ZP3

Column: pbio.3000792.s013.xlsx-SNPs_and_period_modifiers-Unnamed_9
Caption: Tukey’s HSD; p < 0.001. Underlying data for this figure can be found in **S1 Data**  (XLSX)  Click here for additional data file
Genes (130): AAMDC, ABCA13, ADGRB1, ADISSP, ANO1, ARHGEF17, ARHGEF28, B3GNT5, CABYR, CACNA2D3, CCDC7, CDH4, CFAP54, CKAP5, CLCN6, COL13A1, CPNE7, CSMD2, CTNNA3, CUBN, CWF19L1, CWH43, DCDC2C, DLGAP1, DLGAP4, DMGDH, DNAH11, DOCK11, DRD2, DYSF, EPHB2, ERC2, FAM13B, FAM227B, FAM76B, FAM81A, FBLN2, FLRT1, FNBP1, FOXP2, FRMD4B, GATA5, GLT1D1, GML, GYG2, HCK, HLA-DRB5, HPS3, HUWE1, IMMP2L, IQSEC1, JPH3, KHDRBS2, KIAA0930, KLF3, KRT1, L3MBTL2, LHPP, LILRA1, LINGO2, LMF1, LRIG1, MAGI1, MAP2K3, MCF2L, MCOLN2, MDH1B, METTL24, MFF, MIDEAS, MKLN1, MKRN2, MORF4L1, MTBP, MVK, MYO18B, NBPF11, NDUFA10, NKD1, NSMCE2, OCM2, OSBP2, OSBPL9, PAN3, PDE9A, PDPR, PHACTR3, PRKAR1B, PRKD3, PSAT1, PYY, RANBP17, RASA3, RFLNA, RPL31, RPP40, RTKN2, RTTN, SCN5A, SERPINB4, SF3A3, SH2D6, SH3PXD2A, SHANK2, SLC22A15, SLC2A14, SLC35E2B, SMG6, SPAST, SPMIP4, SS18L1, SSH2, SYAP1, SYCP2, SYT9, TAB2, TAF1B, TAFA5, TMEM39A, TRAPPC13, TRIM51G, TRPM6, TTC34, VOPP1, VPS8, WASHC2C, ZNF236, ZNF44, ZNF517, ZNF853

Column: pbio.3000792.s013.xlsx-SNPs_and_period_modifiers-Unnamed_10
Caption: Tukey’s HSD; p < 0.001. Underlying data for this figure can be found in **S1 Data**  (XLSX)  Click here for additional data file
Genes (130): AAMDC, ABCA13, ADGRB1, ADISSP, ANO1, ARHGEF17, ARHGEF28, B3GNT5, CABYR, CACNA2D3, CCDC7, CDH4, CFAP54, CKAP5, CLCN6, COL13A1, CPNE7, CSMD2, CTNNA3, CUBN, CWF19L1, CWH43, DCDC2C, DLGAP1, DLGAP4, DMGDH, DNAH11, DOCK11, DRD2, DYSF, EPHB2, ERC2, FAM13B, FAM227B, FAM76B, FAM81A, FBLN2, FNBP1, FOXP2, FRMD4B, GATA5, GLT1D1, GML, GYG2, HCK, HLA-DRB5, HPS3, HUWE1, IMMP2L, IQSEC1, JPH3, KHDRBS2, KIAA0930, KLF3, KRT1, L3MBTL2, LHPP, LILRA1, LINGO2, LMF1, LOC102723971, LRIG1, MAGI1, MAP2K3, MCF2L, MCOLN2, MDH1B, METTL24, MFF, MIDEAS, MKLN1, MKRN2, MORF4L1, MTBP, MVK, MYO18B, NBPF11, NDUFA10, NKD1, NSMCE2, OCM2, OSBP2, OSBPL9, PAN3, PDE9A, PDPR, PHACTR3, PRKAR1B, PRKD3, PSAT1, PYY, RANBP17, RASA3, RIN3, RPL31, RPP40, RTKN2, RTTN, SCN5A, SERPINB4, SF3A3, SH2D6, SH3PXD2A, SHANK2, SLC22A15, SLC2A14, SLC35E2B, SMG6, SPAST, SPMIP4, SS18L1, SSH2, SYAP1, SYCP2, SYT9, TAB2, TAF1B, TAFA5, TMEM39A, TRAPPC13, TRIM51G, TRPM6, TTC34, VOPP1, VPS8, WASHC2C, ZNF236, ZNF44, ZNF517, ZNF853

Column: pbio.3000792.s013.xlsx-SNPs_and_period_modifiers-Unnamed_13
Caption: Tukey’s HSD; p < 0.001. Underlying data for this figure can be found in **S1 Data**  (XLSX)  Click here for additional data file
Genes (228): ABCC3, ABL1, ACSF3, ACTL6A, ADGRA2, ADGRE2, ADGRL1, AIRIM, ANKLE1, ANTXR1, ASB5, ASCC3, ATF6, B4GALT2, BCR, BDP1, BMP4, BOLA3, BSCL2, BTN2A2, BTNL8, C6orf89, CADM4, CBLN1, CCDC81, CCDC87, CCM2L, CCT5, CDC73, CDK11B, CDK3, CDK6, CDK9, CEACAM21, CEMIP2, CENPM, CLPX, CNNM4, CNOT2, COPE, COX7B, CSE1L, CSNK1A1, CSNK1E, CSNK2A1, CTDP1, CWC15, CX3CL1, DCLRE1A, DDX3X, DGKQ, DHX29, DNAI7, EDRF1, EEIG1, EMP2, ENY2, EPAS1, EXOSC4, FBXL3, FBXO45, FBXW11, FGF10, FGF19, FOCAD, FOXA3, FUT5, GFAP, GIPC2, GJB7, GPR137, GPR158, GPR17, GPR37L1, GPR45, GPR78, GRM5, GRPR, HAPSTR1, HAS3, HCFC1, HEATR5B, HIF1AN, HNRNPR, HOMER3, ICAM5, IFNK, IKBKB, INTS2, INTS4, ITGA2B, JAZF1, JUND, KCNG2, KCNJ1, KCNT2, KPNA4, KRR1, LBX1, LHCGR, LHX1, LILRB1, LIMK1, LIPG, LSM7, LYG1, MAD2L1, MAP3K11, MAP3K2, MAPK8, MARCHF4, MED10, MED30, MEPCE, MFNG, MMP3, MPND, MRPL18, MRTFA, MSRB2, MTARC2, MTOR, MYL5, MYOC, NAE1, NAGLU, NFE2, NHP2, NOB1, NOL6, NTMT2, NUCLEOLIN, NUFIP2, NUP88, NXPE4, NYX, OPN1LW, OPN1MW, OPN5, OR1E1, OR51B2, OXNAD1, P2RY10, PANK2, PAPOLB, PAQR4, PARD6A, PDGFC, PEG3, PHF23, PIK3R5, PKLR, PKP1, PLEKHJ1, PNRC2, POLR2B, POLR3F, POP1, PPM1B, PPP1R2C, PRPF4, PRSS38, PSMD13, PTGER3, PTGR3, PTK2, PWP2, RAB20, RAB3A, RABGEF1, RABL6, RBL1, RBM43, RBX1, RCVRN, RETN, RING1, RNF34, RPS4X, RRH, RRP12, RXFP4, SART3, SCARA3, SCHIP1, SEC13, SEC16B, SELENOO, SERPINA12, SF1, SLC22A8, SLC24A3, SLC32A1, SLC34A3, SLC3A1, SLC7A13, SNRPB2, SOCS4, SRPRB, SSBP1, SUCNR1, SUN5, TH, TMEM130, TNK2, TPO, TRIM59, TRPM4, TSHB, TWIST2, TXLNG, UBA3, UBAP2, UBE2B, UBQLN4, UNC119, UNC45B, USP1, VPS4A, WBP11, WDR86, WNT2, YTHDC1, ZMAT3, ZMYM3, ZNF273, ZNF358, ZSWIM3

Column: pbio.3000792.s014.xlsx-SNPs_in_SCL-Unnamed_5; pbio.3000792.s014.xlsx-SNPs_in_SCL-Unnamed_7; pbio.3000792.s014.xlsx-SNPs_in_SCL-Unnamed_19
Caption: and ZMAT3 were intronic variants, and one SNP (in GFAP) was a 3′-UTR variant (**S2 Table**)  (XLSX)  Click here for additional data file
Genes (5): CLOCK, GFAP, SART3, ZMAT3, ZNF91

Column: pbio.3000792.s015.xlsx-CNVs-Unnamed_2
Caption: 51 CNVs across the three LCLs with at least one copy gain or loss (**S3 Table**)  (XLSX)  Click here for additional data file
Genes (66): ACE, ANKRD27, AREL1, C19orf12, CCNE1, CLOCK, CNGB3, COL4A1, CTNND2, DLG2, DNAH5, DYNC2H1, DZIP1, E2F5, EXT1, FAM174B, FBXO33, FDPS, FOXG1, GOLGA8B, GPI, GPNMB, HTT, INTS8, IRAG2, MATN2, MGAM, NGEF, NME2, NR2F6, NUDT19, PANX1, PDE6B, PEPD, PLEKHF1, POP4, PPP2R2C, PRKD1, PROC, QSOX2, RBM33, RIPK1, SCARF2, SCRT1, SLC12A2, SLC7A9, SMPD4, SNX24, SPAG1, SPTSSA, SRP54, STEAP1B, STRN3, TAX1BP1, TMEM237, TMEM255B, TRNAU1AP, UBR5, UNC79, UQCRFS1, URI1, VEZF1, VSTM2B, VSX2, ZBTB35, ZNRF2

Column: pbio.3000792.s016.xlsx-Genes_and_primers-Unnamed_2
Caption: multiplex platform to measure the average expression levels of 20 clock and clock-associated genes (**S4 Table**)  (XLSX)  Click here for additional data file
Genes (24): BHLHE40, BHLHE41, BMAL1, BMAL2, CIART, CIPC, CLOCK, CRY1, CRY2, CSNK1D, CSNK1E, DBP, GAPDH, HPRT1, NFIL3, NPAS2, NR1D1, NR1D2, PER1, PER2, PER3, PPIA, PSMB2, RORA

Column: pbio.3000792.s018.xlsx-Fig_3-Unnamed_13; pbio.3000792.s018.xlsx-Fig_S8-Unnamed_1; pbio.3000792.s018.xlsx-Fig_S8-Unnamed_24; pbio.3000792.s018.xlsx-Fig_S8-Unnamed_30; pbio.3000792.s018.xlsx-Fig_S8-Unnamed_35
Caption: (XLSX)  Click here for additional data file
Genes (19): BHLHE40, BHLHE41, BMAL1, BMAL2, CIPC, CLOCK, CRY1, CRY2, CSNK1D, CSNK1E, DBP, NFIL3, NPAS2, NR1D1, NR1D2, PER1, PER2, PER3, RORA

Column: pbio.3000792.s018.xlsx-Fig_4-Unnamed_1
Caption: (XLSX)  Click here for additional data file
Genes (5): BHLHE40, BMAL2, DBP, NR1D2, PER2
